Gene lists read by software from the paper's tables and supplementary files (Rummagene). Names were converted to human gene symbols, whatever the organism studied; row order is not kept.

Genes (14): CCND2 TAGLN2 PTMA HDAC4 SRSF9 MET CXCR4 PAX3 CXCL12 PNP ETS1 TWF1 FN1 FOXP1
Column: v1.xml-Table_1-Gene_name

Paper: PMC4123853
